Source: Rummagene, which extracts columns of genes from supplementary tables. Genes are given as human symbols even where the study used another organism, and not in the table's order.

Genes (712): CSNK2A1 SERPINH1 CAPN2 RPLP2 TBCD PSMD2 NDUFB10 KRT6B RPL7 MYH14 DIAPH1 SRC LAMP2 HNRNPA0 ARHGEF11 ATP5F1B SMC1A DBN1 INF2 RPS8 JCAD CEP170B P4HA1 PPP1R9A PGK1 RPL23A MYL12B PLEKHA5 RAI14 DNAJA2 COPE EFHD2 SRSF2 WAPL HNRNPAB RPS10 RHOA HSPA6 XRCC5 LCP1 TRIM28 CARD10 PCMT1 PPIB HSPA5 RPL9 CTNNBL1 DENND2A TUBA1A KRT9 H1-4 HSPD1 HNRNPUL1 AARS1 CORO1C GNG12 NUP93 RPL30 TECR G3BP1 GAK PABPC1 PATZ1 KDM1A POTEI KIF14 HSPH1 RAB35 RPS23 DVL2 HACD3 ACTN3 SUN2 NONO AIFM1 ANXA1 GNB1 MTREX RSL1D1 SLC25A3 TELO2 C1QBP TOP2A ELAVL1 KPNA2 CEP72 ARPC1A RBM3 GCFC2 RPS20 DDB1 PSMD13 LMNB1 GANAB DHX57 ARHGDIA CKAP5 LMO7 PDLIM1 KIF5B RBMX ACTR3 CAND1 RAD50 EEF1A1 TMOD3 UNC45A BAG2 SRP14 RPL27 SNRPG RPS27 CUL7 H2AX PSMC2 PCBP2 ATP2A2 RPL24 EEF1G SMARCA5 PPFIA1 HNRNPC YME1L1 HNRNPU CCDC124 PRC1 PSMD8 MSH2 RACK1 SLC25A6 ABCD3 P4HA2 CDC42 RPL18A NDUFA10 MCM3 RPL19 LRRFIP1 LIMA1 UACA ADAR EIF3C POTEJ MPRIP ANXA2 PSMD7 RPS15 LYN RAP2B RPS24 JUP NUP133 GAPDH DYNC1H1 DIAPH3 ENTR1 HNRNPA1 ITPRID2 DDX5 ACTG1 EWSR1 SMC3 CTNNA1 SIPA1L2 TCERG1 HRNR KRT18 ILF3 UGGT1 U2AF2 HNRNPA2B1 SENP3 MYO6 EIF3L S100A9 LSR SYNE2 SMARCE1 XPO1 ENO2 RPS2 TOLLIP ATP5PD HSPA9 KRT14 DDX3X ACTA2 IGF2BP1 TAGLN2 ARPC4 TMX3 DHX9 EIF3G BCLAF1 ABLIM1 PPIA RPL35A PACSIN3 KRT19 CUL5 RPL34 FLNB RPN2 MAGED2 USP5 PPL SPTB DLG1 GSN PMPCB NME1 EIF3D RPS19 EIF3B U2SURP PCBP1 GAS2L3 DNAJA1 PRKDC TRAP1 TOM1L2 DCTN1 SF3B3 H2BC21 NARS1 TKT PSMD12 TRIM21 KCTD3 PPP1R12A HSP90AB1 PARP1 CIT RPL35 TRIOBP DPYSL2 KIF23 RPS6 MKI67 PSMA6 TUBB4B KRT2 FANCI AP2A1 EMD NOLC1 MYL6B EIF4G1 PPP2R1A GNAI3 KPNB1 DHX15 HSP90AA1 ANP32E DDX41 NDUFA5 PSMD6 RPS27L AHCY MSN LRRC1 HNRNPA3 UHRF1 GPI MCM4 MYO5A RPL15 PLEKHG3 TIMM50 NUP188 STUB1 TCP1 ARPC1B SRSF3 KRT1 GBF1 KRT78 ENAH LTV1 YES1 CALML3 CD109 WDR6 ARPC5 GPHRB MOGS ZNF24 AP2B1 SPECC1 SNRPB YWHAQ EBNA1BP2 KTN1 MCM2 EPRS1 GNB2 ARPC2 PKP2 SENP2 H2BC13 SLC25A5 EZR ACTN1 IQGAP1 ASCC3 RPS5 STIP1 SH3BGRL3 CHD4 ATP5PO RPL3 CCT2 GNL3 PPP1R12B RPL14 HSD17B12 SERBP1 PKM RPS12 SYNPO SFPQ H2BC18 MARCKS GNAI2 NAP1L1 UBN2 LUZP1 ANXA5 FUBP1 RPL26 CDKN2A SNRNP200 PPFIBP2 PRPS2 RPS11 SNX9 AHSA1 KIF22 LTA4H FXR2 RPLP0 SNRPD3 TFAM PSMD1 CAPRIN1 DDX1 CLTC EIF4A1 SRGAP2C SMARCC2 SHMT2 KRT80 KRT74 CASP14 COBL PKP4 SIPA1 YWHAH TUBGCP2 CALR CFL2 DHX30 TUBA1B UBR5 EIF1AX FYN KPNA6 CS ITPR3 MYO1B DOCK6 KRT17 SHKBP1 PACSIN2 EFTUD2 HSPE1 NPLOC4 ERH H1-10 TARS1 SHB SVIL KIAA1671 YBX1 YWHAB STT3A NTPCR CDC42BPG LRCH2 DMAP1 PDLIM7 PBRM1 H1-2 RBM14 PAWR SPTAN1 LTN1 LRPPRC TP53 SRSF1 SHCBP1 SH3BGRL2 VANGL1 YTHDC2 RPRD1B AIF1L PSMB4 XRN2 DCD KRT8 HNRNPF DPM1 RPL5 MTCL2 CALM3 DENND2B RPS13 IMMT GNAS MYO18A DDX17 MMS19 PDIA6 DCTN3 ILF2 CSNK2A2 HNRNPM RTRAF TPRN TES RPL18 PRDX1 RPL21 SSB NDUFA9 ATAD3A ELOA DST PEX14 ACTBL2 HSP90B1 MKRN2 CUL9 COPB1 ATP5F1A EIF3I GAN PSME3 LRCH3 IPO7 PDIA3 RPL32 PHB2 MYL9 PSMD11 PFKP GNAI1 REXO1 RPL23 GNA11 ENO1 SND1 DGCR6L TXNDC5 HNRNPD CNOT1 MCM7 PFKL RPL13A TPM1 RPS27A TMPO EFHD1 TUBB6 CRACD YBX3 CSE1L NUMA1 XRCC6 POTEF LZTS2 WRNIP1 SRP68 RPS3 CHID1 PRRC2B TUBB2B ANXA6 KHSRP RPS4X PPP1CB ZNF185 CORO2B PRDX4 HYCC1 SCO2 CCT6A WDR11 TRIP13 RPS7 DCTN2 HNRNPH2 GOPC SF3B1 MATR3 VDAC1 UBA1 EXOC7 MYO1D LMNA P4HB PRKAR2A NEXN TWF2 VIRMA TJP2 PPP1CC TMOD1 HMBOX1 ADNP PSMD3 NBN KCNH2 MYBBP1A RPN1 SIPA1L3 PSMC6 RPL31 STRAP ATP1A1 PDCD6IP PLS3 MARK2 HSPA4 CIRBP CAPZA1 NPM1 KRT16 LRRFIP2 CORO1B RPL8 RDX NUCLEOLIN KIF13B CFL1 HIRA H1-3 RPL10A RUVBL2 SPTBN1 TPM3 CUL1 DNAJC7 SUPT6H RALA COXFA4 MYO5B RANBP2 DOCK7 HSPA2 RPS3A PPP1CA HADHA THRAP3 PHB1 GTF2I TPR TRMT1L FLNC EPB41L3 MACF1 FLG2 RPL38 SLC25A13 IARS1 RPL4 FARP1 GNB4 MYO1E MYO10 MRE11 RPL6 DPP3 COMT EIF4E2 ACTR2 SSH2 CYB5R3 DAPK1 SEPTIN2 FLOT2 CORO2A CCT8 CALD1 RPL36A HOXA5 SF1 CCT5 VIM DSG2 HSPA8 SMARCA4 MYH9 MICAL3 SIPA1L1 SRSF7 PLEC RPL13 TWF1 SAP18 NME3 TMOD2 SYNCRIP RCN2 RPS14 USP14 SPTBN2 RTCB NCAPG2 SF3B6 ESRRA KIF7 PHLDB2 CALU AKAP8 CLGN FSCN1 RPS15A RPL11 PLEKHA7 EIF3A LDHB SP100 INA ESYT1 RPL28 RAP2C MTCL1 OTUD7B CDC5L USP7 POLRMT MYO1C PSMC3 RRAS2 IPO5 NUP107 SEPTIN7 KRT5 HEATR1 FKBP4 KRT10 CAPZA2 RPL22 COIL RPS28 ATIC ARPC3 FLNA CHCHD6 RAB11FIP2 MYO5C TIMM21 TPM4 MYL6 PSMA2 RPS16 ATAD3B DNMT1 SRSF9 FASN YWHAZ CYCS RPL17 DNAJB6 ITPR2 CUL3 H2AC20 LARS1 SPAG7 CTNND1 FUS TOM1 USP15 DSP YWHAG PGRMC1 POLD1 EEF2 RHOB TOP2B NOP56 ANKRD17 CUL4B MYH10 UTRN KHDRBS1 ARPC5L BCAS2 RRS1 SNRPA KARS1 CKB RPL12 SEL1L WDR1 FMNL2 VCP DGCR6 HNRNPK CNN3 NIPSNAP1
Column: mmc1.xlsx-Run_3_-_raw-Ensembl_Gene_ID

Genes (763): GNAI3 RPL12 HNRNPC KHSRP HSD17B12 YES1 MYO1E DHX15 FMNL2 ATP5F1B ARHGDIA DGCR6L GPI AKAP8 PPL ERH HSPH1 DNMT1 HNRNPH1 ELAVL1 DHX9 H1-4 MYO5C RPL34 HSPA6 PPP1CA RPL24 RCC2 H1-3 TECR USP7 RPS15A MATR3 SNRNP200 PDCD6IP SF3B3 DMAP1 PDLIM7 WDR6 EIF3A DCTN3 GART EEF1G GNAS DNAJB6 ARHGEF11 LSR TELO2 CAPRIN1 RPL22 SRSF3 RPS28 G3BP1 HNRNPL HSPA2 HADHA FBL GANAB LAMP2 UTRN MCM4 MYO5B SIPA1 UBN2 CS FLOT2 PGRMC1 KDM1A LMNB1 DNAJA3 HSPA4 DDB1 THRAP3 SPTBN1 EIF4G1 HNRNPA3 MYH10 FLNB EIF3C UHRF1 ACTN3 KHDRBS1 REXO1 CAPZB NDUFA10 MYO10 RPL3 GNAI1 H2BC18 CRACD SRSF2 P4HA2 VIM ARPC1B PGK1 NAP1L1 PDIA3 FANCI KRT14 HEATR1 SHMT2 HSP90B1 CTNNA1 CTNNBL1 DPYSL2 SLC25A3 HRNR MYL12B SENP3 NUP133 PKP4 IGF2BP1 CCT8 PARP1 RAP2B CHCHD6 GNL1 SYNE2 RPN1 RANBP2 SRC PSMA6 VCP KRT19 SPTBN2 SEPTIN7 RPLP0 HSP90AA1 RNH1 AHSA1 TRMT1L SH3BGRL2 ARPC5L MYO5A RPL23A DVL2 RPS18 MAGED2 XRCC5 TPM3 UNC45A POTEI DHX30 XRN2 ACTA2 KRT5 KRT80 SYNPO RPS14 UBR5 RPL23 KRT10 CORO2B ANXA6 PKM TMPO YWHAQ IARS1 CANX PLEC TAGLN2 TPI1 RAB11FIP2 PLEKHA7 CALR PSMD8 RPS2 U2SURP POLD1 FLOT1 KRT18 ATIC DCD PPP1CB RAP2C MACF1 STRAP SMARCE1 DDX39B PACSIN2 PEX5 LRCH3 FXR2 RPL7 SMC3 EEF1A1 TOLLIP HYOU1 NPM1 MRE11 KIAA1671 KRT78 RACK1 MYO1B CALD1 MYH14 RAB35 SRP14 RPS15 HIRA SUN2 SRSF7 NUP107 NDUFA5 IPO7 CASP14 PAWR TES XRCC6 LCP1 CCDC124 MYL9 KCTD3 POTEJ COMT RPL18A VDAC1 CDC5L CARD10 PSMC2 LMNA KPNB1 GNB2 SIPA1L3 MIF YBX1 RRAS2 RPS10 DDX3X SEL1L EPB41L3 RALA PRRC2B DOCK7 RPS27 ANKRD17 CD109 DNAJA1 MYH9 YWHAG RPL5 RPL38 ZNF24 RPL35 USP9X H2BC13 PCMT1 MCM7 ELOA YME1L1 HSPA1A UBA1 ESYT1 LTN1 TMOD2 COBL SNRPA KARS1 AARS1 RPS9 DST RPL13 HACD3 CHD4 CCT5 ATP1A1 HNRNPA0 COPE TUBGCP2 LUZP1 POLRMT DDX5 EBNA1BP2 KIF23 EFHD1 MTCL1 CHID1 ENO2 MPRIP DYNC1H1 RPS8 RBM14 WRNIP1 RDX ESRRA PSMA2 CIT EPRS1 ENAH TOM1 S100A9 CTNND1 HSP90AB1 RPL6 SURF4 PRDX1 NUCLEOLIN TIMM50 KCNH2 NTPCR STT3A SLC25A13 SCO2 CDKN2A LRRFIP2 ACTN1 LIMA1 SMARCA4 SAP18 SUPT6H DPP3 UACA LZTS2 TCP1 PCBP1 SRGAP2C PRC1 RPL10A NBN TBCD RPL8 TRIM28 ITPR3 PFKL ANXA1 TUBB6 SRSF9 SMARCA5 CUL9 JUP RPL28 EFTUD2 NEXN SPECC1 ARPC2 CKAP5 KRT31 RPS23 TIMM21 RPL36A EXOC7 H2AX MCM3 NONO HYCC1 GAN NME1 JCAD KIF5B PSMD7 PSMD6 PSMD13 DSP TUBA1A SHCBP1 SRSF1 USP15 PLEKHA5 PRPS2 RBM3 RPS19 CUL1 ARPC5 INA CDC42BPG DCTN1 RPS20 DBN1 RPL18 NDUFA9 HMBOX1 FUBP1 BAG2 DSG2 USP14 DNAJA2 SPTB DIAPH1 PSMD12 TJP2 HSPD1 CLGN PSMC3 MYO1C SNRPG ARPC1A KRT16 LRPPRC ACTBL2 EIF3D CFL1 FSCN1 RPS17 ALYREF ANXA2 CSE1L H1-10 TJP1 GNG12 RAI14 RPS16 BCAS2 TUBA1B ATP5PD RPS6 SVIL ACTG1 TPRN PPFIA1 CKB CUL5 RPS24 ATAD3A RUVBL2 SPTAN1 RPS27A COPB1 CUL4B TMOD3 LDHB HOXA5 CFL2 PSME3 RPL32 DNAJC7 CALU CALML3 SLC25A5 CSNK2A2 MICAL3 PLS3 NIPSNAP1 PSMD2 RPL11 WDR11 MSN MYO18A GCFC2 FKBP4 EIF4A1 TP53 LSM14A PLEKHG3 RPS13 DGCR6 SPAG7 RPL26 RPS25 PPP2R1A MKI67 BCLAF1 MTREX ENTR1 ANXA5 GSN RPS3A TRAP1 IMMT SFPQ AIFM1 YBX3 EIF4E2 NME3 KTN1 DCTN2 RPS11 CLTC P4HA1 RPL27 PRKAR2A SSB PHB2 PSMC6 EIF5A DDX41 TUBB NUP93 ATAD3B TUBB4B RPL7A ENO1 HNRNPR CEP170B EEF2 MTCL2 CORO1B FYN YWHAZ TRIOBP UGGT1 RPL21 LYN H2AC20 DAPK1 KIFC1 ILF3 MCM2 KRT9 H2BC21 RSL1D1 KIF14 NCAPG2 PALM2AKAP2 OTUD7B RTRAF MKRN2 SNRPB GPHRB NPLOC4 MYO1D AP2B1 RPL15 TRIM21 CUL7 CLIC1 RPL19 HNRNPH2 CNN3 CDC42 SH3BGRL3 MSH2 PABPC1 MYO6 ZNF185 SENP2 EFHD2 YTHDC2 GTF2I PPIA NOP56 HNRNPA1 DENND2B ATP5PO PPP1R12A INF2 SRP68 FARP1 HNRNPUL1 DLG1 EIF3B TOP2A NUP188 RBMX PSMD3 FASN RPLP2 RUVBL1 PPIB YWHAB SHKBP1 SIPA1L2 SF1 RPL35A PRKDC STIP1 ATP2A2 EIF3L CSNK2A1 SERPINH1 H3-4 TPM1 MARK2 PRDX4 HNRNPA2B1 KPNA6 SERBP1 YWHAE PRPF8 LRCH2 PDLIM1 POTEF ADAR RPS5 CALM3 DOCK6 PCBP2 DHX57 MYH11 ACTN4 GNA11 PPFIBP2 CTTN KIF13B PPP1R18 COXFA4 RHOB LRRC1 PATZ1 GNB1 HSPA9 HNRNPU SMC1A ABLIM1 NUMA1 SF3B1 XPO1 GNL3 PHB1 EIF3I CORO1C GBF1 RPL14 CAPN2 HNRNPAB SSH2 RAD50 PSMB4 RHOA H1-2 RPL30 TOP2B NDUFS3 MOGS PPP1CC ABCD3 RPRD1B TXNDC5 IQGAP1 DPM1 PSMD1 TARS1 MMS19 CNOT1 PTBP1 MAGI1 ARHGAP11A MYL6B SLC25A6 TWF2 ITPR2 EZR HNRNPM TCERG1 RRS1 HSPA8 ACTR2 TRIM26 CORO2A EMD DIAPH3 FLG2 CAPZA2 LTA4H TPM4 GAS2L3 LMO7 SMARCC2 GAK ADNP ARPC3 CYCS DDX17 PHLDB2 TKT KRT2 STUB1 MYL6 SIPA1L1 RPL13A AURKA TMOD1 SF3B6 CCT2 SP100 PSMD11 SNX9 COIL RPS3 SEPTIN2 ILF2 PFKP RPL17 LTV1 KRT8 GNAI2 RPN2 MARCKS PKP2 GAPDH CEP72 VANGL1 TUBB2B TPR KPNA2 LRRFIP1 KIF7 ANP32E RPS27L C1QBP NARS1 FUS ACTR3 RPS7 CUL3 HNRNPD SNRPD3 HNRNPF SND1 TMX3 KIF22 CYB5R3 PPP1R9A FLNC EIF1AX CCT6A GOPC AIF1L USP5 FLII WAPL RPL31 VIRMA KRT6B CAND1 RPS12 ARPC4 PDIA6 DENND2A P4HB PEX14 U2AF2 EWSR1 SHB PSMC4 HSPA5 IPO5 SYNCRIP RCN2 SSBP1 TWF1 CIRBP PACSIN3 RPL4 EIF3G ITPRID2 RPS4X CAPZA1 ASCC3 PBRM1 TOM1L2 TFAM DDX1 HNRNPK GNB4 TRIP13 PPP1R12B KRT1 LARS1 WDR1 RTCB NOLC1 FLNA AHCY MYBBP1A KRT74 HSPE1 ATP5F1A AP2A1 YWHAH PMPCB NDUFB10 CEP170 KRT17
Column: mmc1.xlsx-Run_3_-_raw-Gene_Symbol; mmc1.xlsx-Run_3_-_median_normalized-Gene_Symbol

Genes (570): TOM1 TASOR COPB1 MPRIP TES SRC MYL9 MOGS PLEKHG3 NEDD4L PGRMC1 RRBP1 KCNH2 NCAM1 UBE3C TECR MYH9 FASN TRAP1 CAPZA1 ITPR2 SEPTIN8 ANXA2 FLNB DAZAP1 FLII VCP ESD DIAPH3 MYO5B CDKN2A ATXN10 EIF2AK2 INA SRPRA RDX TBL2 BCL7C COX6C OCIAD1 SMARCD3 MYL6 ACOT9 EPHX1 PGRMC2 COMTD1 HMGCS1 VIM FHL2 NUP155 EIF3F SSR3 ARPC1B YWHAZ PICALM OFD1 WDR6 SH3BGRL3 ACTL6A RBM4B WDR18 LTN1 NCKAP1 ARF4 MAP2 PRKAR1A PGM3 TUBB6 CNN3 ARHGAP21 HYCC1 CSE1L GNB4 RAB14 FKBP8 CALD1 DDX21 SLC25A6 PSMA6 EMC1 ARHGEF17 DST TSLIG3B YWHAH EXOC7 SEPTIN2 P4HA1 PLEKHA7 RPL10 SNAP23 ATP6V0D1 AURKB PSMB4 UNC119B CASK TPM4 CRTAP RAP2B ACTR3 CIAO2B CUL3 SLC16A1 NUP107 EPB41L5 DHRS7B CARD10 PPP1R9A GALNT2 YWHAG PSMD11 ERLIN1 RPN1 SPTBN2 VAPB TPM3 ASCC2 CDS2 APMAP CTTN PDLIM5 TOR1AIP1 OSBPL10 PSMD3 PPP1R18 LRRC59 HSD17B12 YWHAB CDC42 LRCH1 CKAP2 RCN2 CORO2A GTF3C1 ATP6AP1 CSNK2B ATP1A1 TMED10 HDLBP CTNNA1 ACTBL2 ACTR2 PSMA3 ARL8A ATAD1 HSPA4L SMARCA4 EIF2S3 CAV1 MTX2 RNH1 ERLIN2 PRPH LBR RADX ARL1 ACTN1 TPM1 LAD1 PSMA5 IQGAP1 EXOSC6 MYH10 DCTN3 SLC25A10 ACTA2 NUP214 ITPRID2 PEAK1 RRAS2 DNAJA2 FSCN1 DNAJA1 MTA2 LEMD2 SLC25A3 PLOD1 ENAH RSPRY1 EIF4G1 MTREX PNO1 LRRFIP2 ITPR1 ACTN4 HTATSF1 NDUFA9 MYL12B PLK1 KDELR2 LUZP1 MYO9B SPTAN1 CAVIN1 CSNK2A2 PTPN23 POGLUT3 FARP1 CORO1B UACA RPLP0 FLNA LAMTOR1 PHLDB2 NOMO2 TRIP12 PABPC4 DNAJB6 PRPF6 SRP72 CFL2 MICAL3 SYNPO PPP1R12C FGD4 PSMC4 DHX15 RPP30 MYL3 NDUFB11 MYO1C RAP1B TRIP13 TUBA1B YWHAE MAGED2 TOMM22 HEATR6 HACD3 CD2AP MAPRE2 DNAJB12 SVIL SSH1 USP11 TMX3 ARPC2 NEXN NAPA PSMC1 HADHB YWHAQ TFCP2 AAR2 RPS27 YTHDF2 LZTS3 CADM1 CRK GNB1 TAGLN2 GTF2I RPS5 POLR3A TUBB2B MYO18A SLC25A4 PYCR2 NUP210 RPS3 ABCF2 LPCAT1 PAPSS1 PRPF19 MCM6 DDX6 PPP1CA HSPA2 HM13 MACROH2A2 CLGN STK38 UNC45A GLB1 BAG6 SLTM RHOC UBQLN1 MTCL1 LMF2 SEL1L KRT19 PCYOX1 IPO9 PRKAR2A USP14 SPECC1L NARS1 SNRPE WDR3 TOMM40 SEC22B CNOT1 GTPBP4 LPGAT1 NXF1 NEFL STOML2 PARL AFDN KRT8 SNRPG KTN1 VAPA DPM1 ELOC NIPSNAP1 DENND2A PLEC FARSB ITCH POLR2A PKP2 CANX RAB35 OXCT1 SSR1 OCIAD2 SEC11A SLC25A24 CORO1C MBOAT7 MYH14 SAMM50 ABHD12 SACM1L EIF4G2 P4HA2 ATP5F1B XPO5 ZNF185 THOC2 COQ8B ANKRD17 DNAJA3 MICOS13 CACNA2D1 EIF3A TUBGCP2 COPB2 MAP4 PACSIN2 RHOB FXR1 ARHGEF11 KDELR1 FAM20B TUBB4B PLS3 SURF4 RAB9A UQCRC1 TUBA1C RNMT VAMP3 PSIP1 RFC5 NDUFV1 KRT6A CSDE1 YES1 FANCI VPS35 PCNA XRCC1 NAT10 SSR4 CALU DHX30 ABLIM1 COPG2 POTEF SCAPER LAMTOR2 MCM3 RHOA XRCC5 NUP160 PPP1CC PSMD13 MLLT11 TMEM33 PACSIN3 SUN2 MAIP1 PES1 ZNF512B KRT222 PEPD RAB10 RALA PSMA2 GAS2L3 CNDP2 IPO7 TRIM27 BAG3 ARPC3 RAP1A ANXA1 DDOST LGALS8 CTR9 TJP1 COBL DBN1 COX4I1 SH3GLB1 ABCD3 SP100 OTULIN UPF1 TPRN CUL2 DPYSL2 ATIC CRYBG1 ACSL3 NUP93 ZC3H15 PSMC5 WDR5 MACF1 POLR1B PTCD3 DBNL EXOC4 MYL6B CPSF7 SEC61A1 NIBAN1 LCP1 VPS4A CD109 AMOTL1 WDR1 PRKAG1 NUP85 PSMD2 PALM2AKAP2 EPRS1 RAB32 DNAJC10 DLG1 CNOT9 MTCH2 TUBB DRG1 PDLIM7 SPCS3 WDR26 PLOD2 NDUFA6 SEC62 SIPA1 RAI14 ERLEC1 CDH2 AIMP2 BZW1 RPSA NDUFA10 AP3D1 HACD2 PKP3 ATP2A2 AFG3L2 PLS1 NCAPD3 RAP2C HDAC2 VPS33A DCTN4 NAP1L4 CNP PSMC2 MRPS27 GANAB OXSR1 GNAS TCP1 TAF6L TMTC3 ANLN ARF1 TMCO1 ROCK2 TIMM50 VCL NUP88 GTPBP1 ARPC5 SRGAP2 NSUN2 FARSA GNAI2 KRT18 POTEJ SND1 PSMB5 EIF2D MYL12A TMED9 NUMA1 TTC27 NDUFS3 SF3B1 MAP1B RAB5B ACTN3 MOXD1 COMT APAF1 DNAJC11 ACTG1 QARS1 RBM18 SPTBN1 KARS1 RPN2 PPP3CA NCAPG2 MYH11 MYO1B EEF1G RPL23 CALML3 MACROH2A1 SPIRE1 EIF3M RARS1 AP3M1 NLE1 CGN CAPZB CCDC47 PSMB7 PNMA2 TCF25 PSMD10 HEXA COPA SLC25A13 GPD2 PNPO SPECC1 CBX1 EIF4A1 SNAP47 USP10 LMO7 POR DSTN CYB5R3 PSMD8 PSMD6 GCN1 PRC1 RPS27A NDUFA13 KIF23 TOMM70 MYO5C DPYSL3 CLASP1 RGS19 ANKHD1 G3BP1 NT5DC2 PPL NUP98
Column: mmc4.xlsx-Table_4_-_manual_GO_terms-Accession

Genes (571): CORO2A KDELR2 HDLBP P4HA1 NUP88 CGN RPN1 SMARCA4 ACTBL2 RCN2 HSD17B12 POLR2A TCF25 WDR3 HADHB ARPC2 FANCI SH3BGRL3 NUP214 DNAJB12 FKBP8 ACSL3 LAMTOR1 MACF1 UBQLN1 ANXA2 GCN1 USP10 TUBGCP2 EEF1G AP3D1 SH3GLB1 CPSF7 MYO5B CNOT9 CTNNA1 SLC25A24 ANKHD1 ERLIN1 PYCR2 MYO18A VCP DDX21 LRRC59 POLR3A CNP FLNA GTPBP1 TFCP2 PPP1CC FARP1 SSR1 POR CACNA2D1 MTA2 ATP6V0D1 MTCL1 COPB2 MOXD1 AFDN NARS1 EIF2AK2 KTN1 LTN1 TJP1 RHOC LRRFIP2 ARPC3 LAD1 KRT222 PKP2 ACTL6A NLE1 BCL7C RGS19 RADX PLEKHG3 PSMD8 DCTN3 ACTN3 SSH1 PNPO TAGLN2 EXOSC6 TMTC3 ARPC1B FHL2 SAMM50 YES1 MYO5C KARS1 MCM6 GPD2 EIF3M PTCD3 CAVIN1 KCNH2 MYL12A SCAPER DNAJA1 SLC25A10 SLC16A1 MYL6 SRGAP2 SNAP47 NCKAP1 ERLIN2 NAT10 SEC61A1 IPO7 SLC25A3 SLC25A4 AURKB RAP1A TAF6L ACTN4 AMOTL1 CORO1B ATP2A2 EPB41L5 DNAJB6 TMED9 ATAD1 SEPTIN8 RPS5 NDUFA10 SEC11A EIF4A1 DHX15 GALNT2 WDR18 ARHGEF17 RARS1 XRCC5 PES1 AAR2 RPS3 TCP1 CUL2 CTR9 RNH1 YWHAQ KRT18 CDC42 TRIP13 EIF2D ZNF512B MOGS CRK EIF4G2 DAZAP1 ARF4 COPA GNB1 MYH11 HDAC2 SRP72 GANAB NEDD4L MYL9 PSMC4 PSMC2 DBN1 SNRPE EXOC4 DLG1 SND1 NUMA1 PSMD10 CDS2 SPTBN2 SSR3 TECR SPECC1L CAV1 MTCH2 ITPR1 MYO9B PRKAR1A CD2AP EMC1 ATXN10 BAG3 MAGED2 KIF23 UPF1 CAPZB HYCC1 MAIP1 NUP93 TBL2 OXCT1 CDH2 ANXA1 OCIAD2 ARF1 PSMD11 USP14 DSTN TRIM27 PNMA2 ZNF185 KDELR1 KRT19 PTPN23 COX4I1 HSPA4L PSMC5 TOR1AIP1 GTF2I YWHAH SRC TIMM50 PAPSS1 CLASP1 PACSIN2 DPYSL2 FXR1 PPP3CA NEXN COQ8B PLOD2 VCL PLEC CBX1 LEMD2 UNC45A MAP4 EPRS1 HMGCS1 ASCC2 RPN2 KRT8 CNDP2 QARS1 MBOAT7 NCAPD3 RAP1B TRAP1 GTPBP4 ACTA2 PSMA2 PGRMC1 TPM1 ABHD12 RPSA INA AIMP2 VPS35 NUP107 COPB1 SVIL ROCK2 SNRPG YWHAE RBM18 NCAM1 OXSR1 DDX6 MACROH2A2 ITPR2 AFG3L2 EIF3F MICOS13 PRKAG1 PEAK1 ABLIM1 DNAJC11 CSNK2A2 LZTS3 TUBB6 DST TUBB2B HACD2 CANX ZC3H15 COPG2 TUBA1C NUP160 POTEJ MYO1B MTX2 ABCF2 SP100 YWHAB VAPA ITPRID2 COMTD1 FASN NOMO2 PCNA DPYSL3 NUP98 CASK FARSB CRYBG1 APAF1 TSLIG3B CRTAP HEATR6 PLS1 ABCD3 SLC25A13 SMARCD3 CIAO2B ANLN LCP1 DNAJC10 ACTR2 MCM3 XPO5 ARPC5 XRCC1 DBNL CDKN2A RDX CSE1L GTF3C1 CFL2 ERLEC1 ATP1A1 SPCS3 LGALS8 IPO9 SPTAN1 POGLUT3 RRAS2 PSMA3 HTATSF1 NIPSNAP1 CYB5R3 RAP2B NDUFA9 AP3M1 OFD1 PLEKHA7 PICALM PRPF6 PSMD13 CALML3 PPP1CA TMX3 VAMP3 ENAH TMED10 RHOB WDR5 DPM1 MAP2 PRC1 RSPRY1 NDUFA13 UNC119B PABPC4 ACTN1 PSIP1 NAP1L4 PGM3 UBE3C PLS3 SNAP23 USP11 PPP1R9A POLR1B UQCRC1 CNN3 PRKAR2A TUBA1B CLGN SYNPO CNOT1 WDR1 ACOT9 EPHX1 HM13 DCTN4 NEFL COMT EIF3A ARHGEF11 STK38 P4HA2 WDR6 POTEF RHOA NCAPG2 LPGAT1 ACTG1 RAB14 YWHAG SEL1L PSMD2 MAP1B SSR4 EIF2S3 ACTR3 CTTN SPECC1 SEC62 ARHGAP21 FARSA TOMM70 RNMT DHRS7B RAB35 TPRN RAI14 MACROH2A1 ARL8A SLC25A6 MYL6B LBR VIM CD109 RBM4B CCDC47 EXOC7 TTC27 OTULIN FAM20B DNAJA2 THOC2 TOMM40 PSMD3 TPM4 G3BP1 RALA PPP1R12C PLOD1 NAPA DENND2A DNAJA3 APMAP RAB32 MYH10 NDUFV1 RFC5 CADM1 DDOST COX6C UACA TPM3 VPS4A BSG HACD3 LRCH1 NDUFA6 SEPTIN2 NDUFB11 ANKRD17 FSCN1 SUN2 NIBAN1 LAMTOR2 OSBPL10 PEPD DIAPH3 MTREX EIF4G1 LUZP1 ELOC PSMA5 DHX30 GNB4 PSMB7 MYL12B STOML2 TMEM33 GAS2L3 PSMA6 PALM2AKAP2 LPCAT1 PSMC1 OCIAD1 PSMB4 FGD4 ATP5F1B PACSIN3 LMO7 RPP30 TUBB4B ARL1 GNAS NUP210 KRT6A SURF4 SEC22B VPS33A SF3B1 RPS27A TMCO1 RPS27 SRPRA CUL3 HSPA2 DRG1 SACM1L NXF1 ESD PPL NSUN2 YWHAZ SLTM CALD1 CORO1C MICAL3 PDLIM5 NT5DC2 PRPF19 ATIC PSMD6 CKAP2 PARL PNO1 MLLT11 ITCH CARD10 NUP155 SPTBN1 PGRMC2 TOMM22 MRPS27 RPLP0 CALU MYH9 MAPRE2 SIPA1 ATP6AP1 PDLIM7 GLB1 RAP2C TOM1 RAB5B WDR26 CSNK2B BAG6 RPL23 PPP1R18 BZW1 PRPH CSDE1 HEXA PKP3 NDUFS3 TRIP12 FLII RPL10 RAB9A CAPZA1 MYH14 VAPB RAB10 TASOR LMF2 YTHDF2 TUBB MPRIP MYL3 SPIRE1 COBL FLNB RRBP1 PHLDB2 MYO1C PCYOX1 PLK1 TES NUP85 PSMB5 IQGAP1 GNAI2
Column: mmc5.xlsx-Sheet1-Gene_Symbol

Paper: PMC11284683 (part 4 of 4)
